Paper: PMC12687386
Source: Rummagene, which extracts columns of genes from supplementary tables. Genes are given as human symbols even where the study used another organism, and not in the table's order.

Column: JSP2-8-e70145.nxml-TABLE_1-A_IVD_proteoglycans_identified_in_proteomic_studies_1_2_3_4
Genes (13): OGN, CHAD, OMD, ACAN, ASPN, HSPG2, PRG4, DCN, LUM, VCAN, PRELP, FMOD, BGN
